Gene lists read by software from the paper's tables and supplementary files (Rummagene). Names were converted to human gene symbols, whatever the organism studied; row order is not kept.

Genes (25): FGB TCIM KYNU PDE10A PPP1R9A TESC PTPN3 LLGL2 ZIC5 C11orf86 TM4SF4 SCARA5 ALDH3A1 SLC27A2 ELF3 FA2H S100P HORMAD1 MNX1 SDIM1 MISP ABCC2 INSL4 CP LGSN
Column: medscimonit-25-4110.nxml--Gene_symbol
Caption: ≥2; P-value ≤0.05 (Figure 4A). The 30 most differentially expressed genes are listed in **Table 1**  List of the 30 most obviously up-regulated or down-regulated genes by expression microarraySLC1A3SHISA9COL6A3NDNMMP3NTMCCND2MMEPDGFRAMT1GGALNT15KRTAP2-3lnc-PRICKLE2-3STMN2LOC101928036CHRDL1RAMP1LYPD6BSNHG18FLI1SLC37A2SOD3NEFHLCP1CDH11NTNG1WASF3DAAM2

Genes (25): CDH11 WASF3 NDN NTM PDGFRA RAMP1 MT1G STMN2 CHRDL1 MME SOD3 SHISA9 MMP3 SLC37A2 SLC1A3 KRTAP2-3 COL6A3 DAAM2 GALNT15 FLI1 NTNG1 CCND2 LYPD6B NEFH LCP1
Column: medscimonit-25-4110.nxml--Gene_symbol_1

Paper: PMC6561146
